Paper: PMC6134902
Gene lists read by software from the paper's tables and supplementary files (Rummagene). Names were converted to human gene symbols, whatever the organism studied; row order is not kept.

Column: main.nxml--Gene
Caption: Real-time RT-PCR system (Life Technologies Japan, Tokyo, Japan). The primer sequences are shown in **Table 1**  Primers used for real-time quantitative PCRGADPHCD44CD73CD90CD105CD271NANOG
Genes (5): CD44, NANOG, NGFR, NT5E, THY1
